Source: Rummagene, which extracts columns of genes from supplementary tables. Genes are given as human symbols even where the study used another organism, and not in the table's order.

Genes (12): BRAF CDK4 CDKN2A H3-3A MET MGMT NF1 PDGFRB PTEN RB1 TERT VEGFA
Column: v1.xml-Table_1-Marker

Genes (10): CD44 FUT4 GFAP KLF4 L1CAM NANOG PROM1 SALL4 SOX2 STAT3
Column: v1.xml-Table_2-Marker

Paper: PMC5568999
